Gene lists read by software from the paper's tables and supplementary files (Rummagene). Names were converted to human gene symbols, whatever the organism studied; row order is not kept.

Genes (7): RPS6KA6 RET CREB1 SCD DLK1 SMAD4 HOXC10
Column: cells-11-02293.nxml--Significant_Pathway

Paper: PMC9332174
